Paper: PMC8300563 (part 2 of 2)
Gene lists read by software from the paper's tables and supplementary files (Rummagene). Names were converted to human gene symbols, whatever the organism studied; row order is not kept.

Column: Table_3.xlsx-hypo_promoter_genes_nodule-TTLL10
Caption: Hypo methylated promoters and enhancers  Click here for additional data file
Genes (904): A2M, ABCC9, ABHD6, ACAP1, ACSL5, ADA2, ADAM12, ADAMTS5, ADAMTS9, ADAR, ADGRE3, ADGRG7, ADH1A, ADORA2A, ADORA3, ADRA1A, AFF3, AGO4, AHCYL2, AHR, AIM2, AKAP12, AKR1C2, ALOX15, ALOX5AP, ALX3, AMBP, AMER2, ANKRD18A, ANKRD22, ANO1, ANO2, ANO3, AOC1, AP1S1, AP5S1, APBB1IP, APELA, APLNR, APOBEC2, APOBEC3D, APOL3, AQP1, ARHGAP15, ARHGAP24, ARHGAP25, ARHGAP30, ARHGAP39, ARHGAP45, ARHGAP9, ARHGEF3, ARHGEF38, ARHGEF4, ARHGEF7, ARSB, ARSG, ASAP1, ASB2, ASNSD1, ATOSA, ATP10B, ATP1A1, ATP6V1C2, B2M, B3GALT1, B3GNT7, BAALC, BANP, BARX2, BATF, BATF2, BCAR3, BCL2A1, BCL2L10, BLVRA, BMP7, BMPR1B, BRDT, BRF1, BST2, BTLA, BTN3A2, BTNL2, BTNL8, C16orf54, C18orf54, C19orf84, C1orf162, C2CD4B, C3AR1, C7, CA2, CALCR, CALD1, CAMKMT, CAPN14, CARD16, CARD8, CARM1, CASKIN2, CASP8, CASQ2, CASS4, CCDC141, CCDC80, CCDC88B, CCL23, CCL24, CCL25, CCL3, CCL5, CCR1, CCR4, CCR5, CCR7, CD101, CD160, CD177, CD1C, CD226, CD247, CD27, CD28, CD300A, CD300E, CD300LB, CD300LD, CD300LF, CD34, CD36, CD37, CD3E, CD48, CD5, CD53, CD6, CD69, CD70, CD72, CD74, CD79B, CD80, CD86, CD93, CDC27, CDH17, CDH3, CDH4, CDIPT, CEBPE, CELF2, CELF6, CENPM, CEP128, CEP85L, CEP97, CES5A, CFH, CFHR5, CFLAR, CHAMP1, CHN2, CHRM1, CHRNA1, CHRNA3, CIMIP4, CLASP2, CLCA1, CLDN16, CLDN7, CLDN9, CLEC12A, CLEC2D, CLEC4C, CLEC4E, CLEC6A, CLIC3, CLNK, CMKLR2, CMTM3, CMTM7, CNOT2, CNR2, CNTN6, COL12A1, COL16A1, COL1A1, COL26A1, COL2A1, COL4A2, COL6A5, COMMD7, CORO2B, CPVL, CREB1, CRISPLD1, CSF2, CSF2RB, CST3, CTIF, CYB561D1, CYBA, CYBC1, CYS1, CYTH4, CYTIP, DAOA, DAPK2, DCAF16, DEFA6, DEFB135, DENND1B, DENND1C, DHRS7, DHRS7B, DIPK2A, DLC1, DLEC1, DLG2, DLX1, DLX4, DLX5, DLX6, DNAH1, DNMT3B, DOCK1, DOCK10, DOCK8, DOK2, DPEP3, DRC11, DSG4, DYNAP, E2F1, E2F6, EFHD2, EIF4E, ELAVL2, ELF1, EN1, ENPP5, EPB41L4B, EPOR, EPYC, ERG, ERV3-1, ESR1, EVI2A, EVI2B, EVL, EVX1, EXOC3L2, EXOC6, EXT1, F12, F2RL3, FAM107B, FAM124B, FAM170B, FAM219A, FAM50B, FAM78A, FAP, FASLG, FBXL20, FBXL3, FBXO17, FBXO44, FCAMR, FCGRT, FCHO1, FCMR, FCRL1, FCRL3, FCRL6, FERMT3, FGD3, FGF19, FGGY, FILIP1, FLG, FLG2, FNDC3B, FOXB2, FOXJ1, FOXN2, FSTL1, FUS, FYB1, FYN, GABBR1, GAL, GALNT6, GAST, GATA3, GBP4, GCSAML, GDAP1, GDF6, GDI2, GET1, GFRA4, GGA1, GHR, GIMAP1-GIMAP5, GIMAP4, GIMAP5, GIMAP6, GIMAP7, GIMAP8, GLIPR1, GLRX, GMFG, GNA15, GNAS, GNGT2, GP5, GPD2, GPHA2, GPHRB, GPR132, GPR155, GPR156, GPR171, GPR18, GPR183, GPR35, GPR84, GPX5, GRAMD1A, GRAP2, GREM2, GRIA4, GRIK2, GUCY1B1, GUCY2D, GZMA, GZMB, H6PD, HAUS5, HAVCR2, HCAR1, HCLS1, HDAC9, HELZ2, HEMGN, HIC1, HK3, HLA-DMA, HLA-DMB, HLA-DPA1, HLA-DPB1, HLA-DRA, HMCES, HMHB1, HNMT, HOXB2, HOXC13, HOXC4, HOXC6, HOXC8, HPCAL1, HS3ST3A1, HSBP1L1, HSD11B1, HSD17B2, HSD3B1, HTRA1, ICAM3, ICOS, IDO1, IFFO1, IFI16, IFNG, IFRD1, IFT74, IGFL1, IGSF11, IKZF1, IKZF3, IL10, IL12RB1, IL16, IL17RA, IL18RAP, IL19, IL1R1, IL1RN, IL23R, IL27, IL2RB, IL32, IL6, IL7R, INPP5B, INPP5D, IPO5, IRAG2, IRX3, ISG20, ITGA4, ITGAL, ITGAM, ITGB1, ITGB7, ITIH3, ITK, IZUMO4, JAK3, JAM2, JAML, KANK2, KANSL1, KARS1, KCNA2, KCNE4, KCNK17, KHNYN, KIF21B, KIF2B, KL, KLF7, KLHL3, KLHL41, KLHL6, KLRD1, KLRG1, KLRK1, KRI1, KRT1, KRT19, KRT3, KRT36, KRT38, KRT40, KRT76, KRT78, KRT79, KRT81, KRT85, KRTAP12-1, KRTAP15-1, KRTAP19-6, KRTAP19-8, KRTAP21-1, KRTAP24-1, KRTAP9-6, LAIR1, LAMA2, LAMB1, LAPTM5, LAT, LAX1, LCE2A, LCE2D, LCE4A, LCE6A, LCK, LCP1, LCP2, LDHC, LEFTY2, LGALS12, LGALS14, LILRA1, LMAN2L, LMO2, LMX1A, LMX1B, LOX, LRP8, LRRC27, LRRC32, LRRC7, LSP1, LY86, LY96, LYL1, LYVE1, LZTFL1, MACC1, MAFB, MAP2, MARCO, MCM3, MCTP1, MCTS2, MDM4, MEF2C, MGAT1, MGAT4A, MIA2, MICAL1, MLLT11, MLPH, MMP2, MMRN1, MNDA, MNS1, MNX1, MPO, MRPL47, MRTFA, MS4A1, MS4A7, MT1B, MTG1, MTRFR, MTUS1, MUC16, MUC4, MUSTN1, MX2, MYBPH, MYF5, MYLK4, MYO15B, MYO1G, MZB1, NANOGNB, NAP1L1, NAT9, NCALD, NCKAP1L, NCR3, NDFIP2, NDUFC2-KCTD14, NDUFS2, NEDD9, NEK6, NEUROG1, NFAM1, NFATC4, NINJ2, NKG7, NKX1-2, NLRC3, NLRC4, NLRP12, NLRP3, NMNAT2, NMT2, NOS1AP, NOX4, NPAT, NPHP4, NPR3, NREP, NRG1, NSMF, NTM, NUAK1, NUB1, NUDT19, OAS1, OAS2, OCSTAMP, OLFML2B, OPCML, OPRM1, OR10AG1, OR10G7, OR10X1, OR13J1, OR2B2, OR2T27, OR2T29, OR2T5, OR2V2, OR52M1, OR6Q1, OR8B12, OSBPL9, OSM, P2RY11, P2RY14, PADI1, PARP15, PARVG, PATE3, PBX2, PCK1, PDCD1, PDCD4, PDE1A, PDE1C, PDE4A, PDE4B, PDE6G, PDYN, PEAK3, PEX11G, PFKFB4, PGS1, PHACTR2, PIK3CD, PIK3CG, PIK3R6, PIPOX, PKIG, PKN1, PLA2G4E, PLAAT4, PLAC8, PLCB2, PLD1, PLEC, PLEK, PLEKHO2, PLPP3, PMFBP1, PNOC, POLR2E, POMC, POU6F2, PPCDC, PPP1R16B, PPP1R17, PRAM1, PRCD, PRDM1, PRDM11, PRDX1, PRF1, PRIMA1, PRLR, PROB1, PROX1, PRPH, PRR16, PRR5, PRR5L, PRSS3, PSMB8, PTGDR, PTGER1, PTK2, PTPN22, PTPN7, PTPRB, PTPRC, PTPRCAP, PXN, PYHIN1, RAP1A, RARB, RASA2, RASGRF2, RASSF1, RASSF2, RCSD1, RD3, RERE, RFFL, RFX8, RGS1, RGS3, RHBDF2, RHO, RHOH, RIMBP2, RIPK1, RIPOR2, RIPOR3, RNASE1, RNF103, RNF150, RNF213, RNF39, ROBO4, RPS27A, RPS6KA2, RRM2, RRP12, RTP4, RUNX1, RUNX2, RUNX3, RYR3, S1PR4, SAA4, SACS, SAMD3, SART1, SAXO5, SBF2, SCG3, SCIMP, SCIN, SCML4, SCN1A, SCN7A, SCOC, SCPEP1, SEC14L1, SELL, SELPLG, SEMA4D, SEMA6D, SEMG1, SERPINA2, SERPINA4, SERPINA5, SERPINA9, SERPINB6, SERPINB7, SETDB2, SFRP1, SFTPA1, SH2B3, SH2D1B, SH2D2A, SH2D3C, SH3BP2, SHANK3, SIGIRR, SIGLEC12, SIGLEC9, SIPA1, SIRPB1, SIRPB2, SIT1, SIX2, SLA, SLA2, SLAMF1, SLAMF6, SLAMF8, SLC12A5, SLC12A8, SLC1A2, SLC20A1, SLC22A2, SLC25A18, SLC25A47, SLC30A8, SLC35G2, SLC39A8, SLC5A4, SLC67A1, SLC7A7, SLC9A5, SLCO1B1, SMAP2, SMG6, SMIM7, SMYD4, SNX20, SOAT2, SOCS6, SOD3, SORBS1, SOWAHC, SP110, SP140L, SP8, SPATA13, SPATC1, SPG11, SPG21, SPINT3, SPN, SPNS3, SPRR1A, SPRR2F, SPRR2G, SPRR3, SPRR4, SPTA1, SST, ST3GAL4, ST3GAL6, ST7L, STAP1, STAR, STARD13, STAT1, STAT3, STAT4, STBD1, STON1-GTF2A1L, SUCLG2, SUCNR1, SUN2, SYNJ2, SYT16, SYTL3, TACC2, TAGAP, TAP1, TBX3, TBX4, TC2N, TCF4, TCF7L2, TCHH, TCN1, TENM4, TESPA1, TFAP2A, TFPI, TG, TGFBR2, TGM6, THAP4, THEMIS, TIE1, TIGIT, TJP1, TLR1, TLR4, TM9SF2, TMEM117, TMEM140, TMEM144, TMEM150B, TMEM156, TMEM200C, TMEM273, TMEM37, TMEM63B, TMEM71, TMEM9B, TNF, TNFAIP8, TNFAIP8L2-SCNM1, TNFRSF10C, TNFRSF10D, TNFRSF18, TNFRSF25, TNFRSF9, TNFSF4, TNFSF8, TNN, TOB1, TOR4A, TOX3, TP63, TPM3, TPPP3, TRAF1, TRAF3IP3, TRAT1, TREM2, TREML2, TRIM40, TRIM67, TRIM69, TRPM2, TSPAN32, TTC16, TTLL10, TUBA3E, TUBB6, TXNDC11, UBE2I, UBXN11, UNC13C, UPP1, USP24, USP50, UTS2R, UXS1, VAC14, VAMP5, VARS1, VGLL4, VNN1, VNN2, VOPP1, VSTM1, VWA2, WDFY4, WDR81, WDR82, WFDC12, WIPF1, WNT1, WNT5A, WNT6, YES1, ZAN, ZAP70, ZBED2, ZBP1, ZBTB32, ZCCHC14, ZFHX3, ZFHX4, ZMYND15, ZNF117, ZNF212, ZNF366, ZNF414, ZNF431, ZNF438, ZNF672, ZNF683, ZNF705B, ZNF714, ZNF718, ZP4, ZSCAN2, ZSWIM6

Column: Table_3.xlsx-list_of_hypo_promoter_nodule-Hypo_promoter_KS
Caption: Hypo methylated promoters and enhancers  Click here for additional data file
Genes (1013): A2M, ABCC9, ABHD6, ABI3, ACAP1, ACSL5, ADA2, ADAM12, ADAMTS5, ADAMTS9, ADAR, ADGRE3, ADGRG7, ADH1A, ADORA2A, ADORA3, ADRA1A, AFF3, AGAP2, AGO4, AHCYL2, AHR, AIF1, AIM2, AKAP12, AKR1C2, ALOX15, ALOX5AP, ALX3, AMBP, AMER2, ANGPTL6, ANKRD18A, ANKRD22, ANO1, ANO2, ANO3, AOC1, AP1S1, AP5S1, APBB1IP, APELA, APLNR, APOBEC2, APOBEC3D, APOBR, APOL3, AQP1, ARHGAP15, ARHGAP24, ARHGAP25, ARHGAP30, ARHGAP39, ARHGAP45, ARHGAP9, ARHGEF3, ARHGEF38, ARHGEF4, ARHGEF7, ARSB, ARSG, ASAP1, ASB2, ASNSD1, ATOSA, ATP10B, ATP13A1, ATP1A1, ATP6V1C2, AUP1, AZU1, B2M, B3GALT1, B3GNT7, BAALC, BANP, BARX2, BATF, BATF2, BCAR3, BCL2A1, BCL2L10, BLVRA, BMP7, BMPR1B, BRDT, BRF1, BST2, BTLA, BTN3A2, BTNL2, BTNL8, C16orf54, C18orf54, C19orf84, C1orf162, C2CD4B, C3AR1, C7, CA2, CALCR, CALD1, CAMKMT, CAPN14, CAPZA3, CARD16, CARD8, CARM1, CASKIN2, CASP8, CASQ2, CASS4, CCDC141, CCDC167, CCDC80, CCDC88B, CCL23, CCL24, CCL25, CCL3, CCL5, CCN1, CCR1, CCR4, CCR5, CCR7, CCRL2, CD101, CD160, CD177, CD1C, CD226, CD247, CD27, CD28, CD300A, CD300E, CD300LB, CD300LD, CD300LF, CD34, CD36, CD37, CD3D, CD3E, CD3G, CD48, CD5, CD52, CD53, CD6, CD69, CD70, CD72, CD74, CD79B, CD80, CD86, CD93, CDC27, CDH17, CDH3, CDH4, CDIPT, CEBPE, CELF2, CELF3, CELF6, CENPM, CEP128, CEP85L, CEP97, CES5A, CFH, CFHR5, CFLAR, CHAMP1, CHN2, CHRM1, CHRNA1, CHRNA3, CIDEB, CIMIP4, CLASP2, CLCA1, CLDN16, CLDN7, CLDN9, CLEC12A, CLEC2D, CLEC4C, CLEC4E, CLEC6A, CLIC1, CLIC3, CLN3, CLNK, CMKLR2, CMTM3, CMTM5, CMTM7, CNOT2, CNR2, CNTN6, COL12A1, COL16A1, COL1A1, COL26A1, COL2A1, COL4A2, COL6A5, COLQ, COMMD7, CORO2B, CPVL, CRAT, CRCT1, CREB1, CRISPLD1, CSF2, CSF2RB, CST3, CTIF, CTNNA1, CTU2, CYB561D1, CYBA, CYBC1, CYS1, CYTH4, CYTIP, DAOA, DAPK2, DCAF16, DDAH1, DEFA6, DEFB135, DENND1B, DENND1C, DHRS7, DHRS7B, DIPK2A, DLC1, DLEC1, DLG2, DLX1, DLX4, DLX5, DLX6, DNAH1, DNMT3B, DOCK1, DOCK10, DOCK8, DOK2, DPEP3, DQX1, DRC11, DSG4, DYNAP, DYNLT1, DYNLT2B, E2F1, E2F6, ECE1, EFHD2, EIF4E, ELAVL2, ELF1, EMILIN1, EN1, ENPP5, EPB41L4B, EPOR, EPPIN, EPYC, ERG, ERV3-1, ESR1, ETS1, EVI2A, EVI2B, EVL, EVX1, EXOC3L2, EXOC6, EXT1, F12, F2RL3, FAM107B, FAM124B, FAM170B, FAM219A, FAM50B, FAM78A, FAP, FASLG, FBXL20, FBXL3, FBXO17, FBXO44, FCAMR, FCGRT, FCHO1, FCMR, FCRL1, FCRL3, FCRL6, FERMT3, FGD3, FGF19, FGGY, FILIP1, FLG, FLG2, FNDC3B, FNDC4, FOXB2, FOXJ1, FOXN2, FSD1, FSTL1, FUS, FYB1, FYN, GABBR1, GAL, GALNT6, GAST, GATA3, GBP4, GCKR, GCSAML, GDAP1, GDF6, GDI2, GET1, GFRA4, GGA1, GHR, GIMAP1, GIMAP4, GIMAP5, GIMAP6, GIMAP7, GIMAP8, GLIPR1, GLRX, GMFG, GNA15, GNAS, GNGT2, GP5, GPD2, GPHA2, GPHRB, GPM6A, GPR132, GPR155, GPR156, GPR171, GPR18, GPR183, GPR35, GPR84, GPX5, GRAMD1A, GRAP2, GREM2, GRIA4, GRIK2, GSTO2, GTF2A1L, GUCY1B1, GUCY2D, GZMA, GZMB, H6PD, HAUS5, HAVCR2, HCAR1, HCLS1, HDAC9, HELZ2, HEMGN, HIC1, HK3, HLA-DMA, HLA-DMB, HLA-DPA1, HLA-DPB1, HLA-DRA, HMCES, HMHB1, HNMT, HOXA4, HOXB2, HOXC11, HOXC13, HOXC4, HOXC5, HOXC6, HOXC8, HPCAL1, HS3ST3A1, HSBP1, HSBP1L1, HSD11B1, HSD17B2, HSD3B1, HTRA1, ICAM3, ICAM4, ICAM5, ICOS, IDO1, IFFO1, IFI16, IFNG, IFRD1, IFT74, IFT80, IGFL1, IGFLR1, IGSF11, IKZF1, IKZF3, IL10, IL12RB1, IL16, IL17RA, IL18RAP, IL19, IL1R1, IL1RN, IL23R, IL25, IL27, IL2RB, IL32, IL6, IL7R, IMMT, INPP5B, INPP5D, IPO11, IPO5, IRAG2, IRX3, ISG20, ITGA4, ITGAL, ITGAM, ITGB1, ITGB2, ITGB7, ITIH3, ITK, IZUMO4, JAK3, JAM2, JAML, KANK2, KANSL1, KARS1, KCNA2, KCNE4, KCNK17, KCTD14, KHNYN, KIF21B, KIF2B, KL, KLF7, KLHL3, KLHL41, KLHL6, KLRD1, KLRG1, KLRK1, KRI1, KRT1, KRT19, KRT3, KRT36, KRT38, KRT40, KRT76, KRT78, KRT79, KRT81, KRT85, KRTAP12-1, KRTAP12-3, KRTAP12-4, KRTAP13-2, KRTAP15-1, KRTAP19-6, KRTAP19-8, KRTAP20-1, KRTAP21-1, KRTAP22-2, KRTAP24-1, KRTAP6-1, KRTAP6-3, KRTAP9-6, LAIR1, LAMA2, LAMB1, LAPTM5, LAT, LAX1, LCE2A, LCE2D, LCE4A, LCE5A, LCE6A, LCK, LCP1, LCP2, LDHC, LDLRAD4, LEFTY2, LGALS12, LGALS14, LILRA1, LILRB2, LMAN2L, LMO2, LMX1A, LMX1B, LOX, LRP8, LRRC27, LRRC32, LRRC7, LRRC70, LRRTM2, LSP1, LTA, LTB4R, LY86, LY96, LYL1, LYVE1, LZTFL1, MACC1, MACROD2, MAFB, MAP2, MARCO, MCM3, MCTP1, MCTS2, MDM4, MEF2C, MGAT1, MGAT4A, MIA2, MICAL1, MKLN1, MLC1, MLLT11, MLPH, MMP2, MMRN1, MNDA, MNS1, MNX1, MOV10L1, MPO, MRPL35, MRPL47, MRTFA, MS4A1, MS4A7, MSH5, MT1B, MTG1, MTPN, MTRFR, MTUS1, MUC16, MUC4, MUSTN1, MX2, MYBPH, MYF5, MYLK4, MYO15B, MYO1G, MZB1, NANOGNB, NAP1L1, NAT9, NCALD, NCKAP1L, NCR3, NDFIP2, NDUFC2, NDUFS2, NEDD9, NEK6, NEUROG1, NFAM1, NFATC4, NINJ2, NKG7, NKX1-2, NLRC3, NLRC4, NLRP12, NLRP3, NMNAT2, NMT2, NOS1AP, NOX4, NPAT, NPHP4, NPR3, NR2F2, NREP, NRG1, NSMF, NTM, NUAK1, NUB1, NUDT19, OAS1, OAS2, OCSTAMP, ODC1, OLFML2B, OPCML, OPRM1, OR10AG1, OR10G7, OR10X1, OR13J1, OR2B2, OR2T27, OR2T29, OR2T5, OR2V2, OR52M1, OR6Q1, OR8B12, OSBPL9, OSM, OST4, P2RY11, P2RY14, PADI1, PARP15, PARVG, PATE3, PBX2, PCK1, PDCD1, PDCD4, PDE1A, PDE1C, PDE4A, PDE4B, PDE6G, PDYN, PEAK3, PEX11G, PFKFB4, PGS1, PHACTR2, PIK3CD, PIK3CG, PIK3R6, PIPOX, PKIG, PKN1, PLA2G4E, PLAAT4, PLAC8, PLCB2, PLCZ1, PLD1, PLEC, PLEK, PLEKHO2, PLPP1, PLPP3, PLPPR3, PMFBP1, PNOC, POLR2E, POMC, POU2F2, POU6F2, PPAN, PPCDC, PPP1CA, PPP1R16B, PPP1R17, PRAM1, PRCD, PRDM1, PRDM11, PRDX1, PRF1, PRIMA1, PRLR, PROB1, PROX1, PRPH, PRR16, PRR5, PRR5L, PRRC2A, PRSS3, PSENEN, PSMB8, PTGDR, PTGER1, PTK2, PTPA, PTPN22, PTPN7, PTPRB, PTPRC, PTPRCAP, PXN, PYHIN1, RAP1A, RARB, RASA2, RASGRF2, RASSF1, RASSF2, RCSD1, RD3, RERE, RFFL, RFX8, RGS1, RGS3, RHBDF2, RHO, RHOH, RIIAD1, RIMBP2, RIPK1, RIPOR2, RIPOR3, RNASE1, RNF103, RNF150, RNF166, RNF213, RNF39, ROBO4, RPS27A, RPS6KA2, RRM2, RRP12, RTP4, RUNX1, RUNX2, RUNX3, RYR3, S1PR4, SAA4, SACS, SAMD3, SAPCD1, SART1, SAXO5, SBF2, SCG3, SCIMP, SCIN, SCML4, SCN1A, SCN7A, SCNM1, SCOC, SCPEP1, SEC14L1, SEL1L2, SELL, SELPLG, SEMA4D, SEMA6D, SEMG1, SERPINA2, SERPINA4, SERPINA5, SERPINA9, SERPINB6, SERPINB7, SETDB2, SFRP1, SFTPA1, SH2B3, SH2D1B, SH2D2A, SH2D3C, SH3BP2, SHANK3, SIGIRR, SIGLEC12, SIGLEC9, SIPA1, SIRPB1, SIRPB2, SIT1, SIX2, SLA, SLA2, SLAMF1, SLAMF6, SLAMF8, SLAMF9, SLC12A5, SLC12A8, SLC1A2, SLC20A1, SLC22A2, SLC25A18, SLC25A47, SLC30A8, SLC35G2, SLC39A8, SLC5A4, SLC67A1, SLC7A7, SLC9A5, SLCO1B1, SMAP2, SMG6, SMIM7, SMYD4, SNX20, SOAT2, SOCS6, SOD3, SORBS1, SOWAHC, SP110, SP140, SP140L, SP8, SPATA13, SPATC1, SPG11, SPG21, SPINT3, SPN, SPNS3, SPRR1A, SPRR2F, SPRR2G, SPRR3, SPRR4, SPTA1, SST, ST3GAL4, ST3GAL6, ST7L, STAP1, STAR, STARD13, STAT1, STAT3, STAT4, STBD1, STON1, SUCLG2, SUCNR1, SUN2, SYNJ2, SYT16, SYTL3, TACC2, TAGAP, TAP1, TAP2, TBC1D10C, TBC1D2B, TBX3, TBX4, TC2N, TCF4, TCF7L2, TCHH, TCN1, TENM4, TESPA1, TEX26, TFAP2A, TFPI, TG, TGFBR2, TGM6, THAP4, THEMIS, TIE1, TIGIT, TIPE2, TJP1, TLR1, TLR4, TM4SF19, TM9SF2, TMC6, TMC8, TMEM117, TMEM140, TMEM144, TMEM150B, TMEM156, TMEM200C, TMEM273, TMEM37, TMEM63B, TMEM71, TMEM9B, TMIGD2, TNF, TNFAIP8, TNFRSF10C, TNFRSF10D, TNFRSF18, TNFRSF25, TNFRSF9, TNFSF4, TNFSF8, TNN, TOB1, TOR4A, TOX3, TP63, TPM3, TPPP3, TRAF1, TRAF3IP3, TRAT1, TREM2, TREML2, TRIM10, TRIM15, TRIM40, TRIM67, TRIM69, TRPM2, TSPAN31, TSPAN32, TSPOAP1, TTC16, TTC23, TTLL10, TUBA3E, TUBB6, TXNDC11, UBE2I, UBXN11, UNC13C, UPP1, USP24, USP50, UTS2R, UXS1, VAC14, VAMP5, VARS1, VGLL4, VNN1, VNN2, VOPP1, VSTM1, VWA2, WDFY4, WDR81, WDR82, WFDC12, WFDC6, WIPF1, WNT1, WNT10B, WNT5A, WNT6, YES1, ZAN, ZAP70, ZBED2, ZBP1, ZBTB32, ZCCHC14, ZFHX3, ZFHX4, ZMYND15, ZNF101, ZNF117, ZNF212, ZNF22, ZNF366, ZNF414, ZNF431, ZNF438, ZNF672, ZNF683, ZNF705B, ZNF714, ZNF718, ZP4, ZSCAN2, ZSWIM6

Column: Table_5.xlsx-hyper_KS_down_KS-Gene_Down
Caption: Phenotypes associated with differentially methylated regulatory elements  Click here for additional data file
Genes (400): ACADL, ACER1, ACOT1, ACOX1, ACOX2, ACSL1, ACSS2, ACVR1C, ADCY6, ADGRG1, ADIRF, ADSS1, AGR2, AK8, AKR1C2, ALDH2, ALDH4A1, ALDH5A1, ALOX12, ALOX12B, ALOX15B, AMOTL2, ANG, ANKK1, ANXA9, AP1M2, APOB, ARHGEF19, ARHGEF37, ARHGEF38, ASPH, ATG9B, ATP13A5, ATP1A1, ATP1B1, ATP2C2, ATP6V0A4, ATP6V1C2, BCAR3, BCAS1, BCL7A, BDNF, BEST2, BEST3, BMP4, BNIP3, BNIPL, BOK, BTC, BTG2, C11orf52, C14orf180, C15orf62, C19orf33, C1QTNF1, C1QTNF7, C1orf210, C2CD2, C5orf46, C6orf15, CA6, CA9, CAB39L, CALML3, CALML5, CALN1, CAMKK1, CAMSAP3, CAP2, CAPN13, CARMIL3, CARNS1, CDC42EP4, CDKN2C, CDSN, CEACAM19, CEBPA, CERS4, CES4A, CHADL, CHDH, CHI3L1, CHIT1, CHPT1, CHRM1, CIMIP2A, CKB, CLMN, CLUL1, CMYA5, CPA1, CRABP2, CRB3, CRISP2, CRYAB, CST6, CTF1, CX3CL1, CYB5R2, CYP2W1, DAPK2, DCST2, DCUN1D3, DDIT3, DEFB1, DEFB132, DEGS2, DES, DHCR24, DMKN, DNAJA4, DNASE1L2, DTNA, E2F2, ECHDC2, EEF1A2, EFNA3, EFS, ELOVL5, EML2, EMP2, ENTREP1, EPHA1, EPHX1, EPHX2, EPS8L1, ESR1, EVPL, FAAH, FABP7, FADS3, FAM131C, FAM13A, FAM178B, FAM184A, FASN, FBXO17, FBXO2, FBXO27, FMO2, FOXI1, FXYD3, GALNT15, GAPDHS, GCAT, GDF5, GFAP, GGT6, GHR, GJB3, GJB4, GJB5, GPC6, GPD1, GPT, GPT2, GPX3, GRB7, GRK3, GSN, GSTM2, H2BC21, HADH, HDHD3, HIF3A, HMGA1, HMGCS2, HOGA1, HRCT1, HSBP1L1, HSD17B13, HSDL2, HSPA1B, HSPA2, HSPB3, HYAL4, IL17RE, IL38, IMMP2L, INHA, INPP5J, ITGA7, ITPRID1, IZUMO4, JPH1, KANK1, KANK4, KCNAB1, KCNJ12, KCNQ4, KCTD1, KIAA0319, KIF12, KIFC2, KLHDC7A, KLHL26, KLK10, KLK5, KRT17, KRT2, KRT6B, KRT78, KRT79, KRT8, KRTCAP3, KRTDAP, LCN2, LEP, LGALS7B, LGI3, LIN7B, LLGL2, LMF1, LNX1, LPIN1, LPIN3, LPL, LSMEM2, LY6G5B, LY6G6C, LYNX1, MACROD2, MAN2A2, MAP3K9, MESP1, MEST, MGAT3, MISP, MMD, MNMIP1, MOCS1, MPIG6B, MRNIP, MROH6, MSMB, MT4, MUSTN1, MYEOV, MYH3, NCCRP1, NCS1, NDRG4, NECAB3, NEDD4L, NGEF, NHSL3, NKPD1, NNAT, NOL3, NPC1L1, NPR2, NPY1R, NWD1, OBP2B, OCLN, OPLAH, OSBPL1A, OSGIN2, OTX1, OXCT1, PALMD, PAQR7, PCYT2, PDE11A, PECR, PELI3, PFKFB3, PHKG1, PHLDA3, PKD1L2, PKP2, PKP3, PLAAT5, PLCB4, PLD6, PLEKHG6, PLIN5, PLPP2, PLXNA4, PLXNB1, PM20D1, PNPLA2, PODXL2, PPL, PPP1R1B, PRDX2, PRKAR2B, PRKN, PRPH, PRR15L, PRSS27, PRSS3, PRSS8, PRX, PSCA, PSORS1C2, PTK6, QDPR, RAC3, RAMP1, RAPGEFL1, RASEF, RASL11A, RBBP8NL, RBP7, RDH5, RHOD, RHPN2, RNASE7, RNF208, RORC, S100A1, S100A14, S100P, SBK1, SBSN, SBSPON, SCARB1, SCN4A, SCNN1A, SDC4, SEL1L2, SELENBP1, SEMA3B, SEMA3G, SERINC2, SERPINA12, SGCA, SH2D4A, SH3BGR, SHROOM3, SLC14A1, SLC1A5, SLC1A6, SLC22A5, SLC25A1, SLC25A23, SLC26A7, SLC27A2, SLC29A2, SLC44A4, SLC60A1, SLC6A9, SLC7A10, SLC8A2, SLPI, SLURP1, SORBS2, SOX10, SOX5, SOX8, STAP2, STARD10, SULT2B1, SYNE3, SYNE4, SYNGR1, SYT8, TECR, TFAP2E, TGM1, THEM5, THRSP, TLCD2, TLN2, TMCC2, TMEM139, TMEM184A, TMEM213, TMEM25, TMEM253, TMEM254, TMEM79, TMPRSS6, TNNC1, TNNI2, TNNT2, TNS1, TOP6BL, TRPV6, TSKU, TSPAN1, TSPAN8, TST, TTC36, TTYH1, TYSND1, UPB1, UPK1A, USP2, USP54, VSIG10L, WHRN, WNT4, WWC1, ZG16B, ZNF219, ZNF296, ZNF385A, ZNF395

Column: Table_5.xlsx-hypo_KS_up_KS-Gene_Up
Caption: Phenotypes associated with differentially methylated regulatory elements  Click here for additional data file
Genes (211): A2M, ABI3, ADA2, ADAM12, ADAMTS5, ADORA2A, ADORA3, AIF1, AIM2, ALOX5AP, APOBR, ARHGAP15, ARHGAP25, ARHGAP9, ARHGEF3, ARSB, ASAP1, BATF2, BTN3A2, C1orf162, C3AR1, CARD16, CARD8, CCDC141, CCDC167, CCR1, CCR5, CD177, CD247, CD27, CD28, CD300A, CD300E, CD300LF, CD34, CD3D, CD48, CD53, CD72, CD80, CD86, CD93, CHRNA1, CLEC2D, CMKLR2, CMTM3, CMTM7, COL1A1, COL4A2, CPVL, CSF2RB, CYBA, CYTH4, DOCK10, DOCK8, DRC11, DYNLT1, EMILIN1, ERG, ETS1, EVI2A, EVI2B, EXOC3L2, F2RL3, FAM107B, FAM124B, FAM78A, FAP, FASLG, FCMR, FERMT3, FILIP1, FSD1, FYB1, FYN, GIMAP1-GIMAP5, GIMAP4, GIMAP8, GLIPR1, GMFG, GNGT2, GPR171, GRAMD1A, GUCY1B1, GZMA, GZMB, HAVCR2, HCLS1, HIC1, HK3, HLA-DMB, HLA-DPA1, HLA-DPB1, HLA-DRA, HMHB1, HS3ST3A1, IDO1, IFFO1, IL12RB1, IL16, IL32, IL7R, INPP5D, ISG20, ITGA4, ITGAL, JAK3, KIF21B, KLHL3, KLHL6, LAMB1, LAPTM5, LCK, LCP2, LILRB2, LMO2, LOX, LY86, LY96, LYL1, LYVE1, MCTP1, MEF2C, MGAT4A, MMP2, MMRN1, MNDA, MS4A7, MYO1G, MZB1, NCKAP1L, NLRC3, NLRC4, NOX4, NREP, OAS2, OLFML2B, OPCML, PARVG, PDE1A, PGS1, PHACTR2, PIK3CG, PKIG, PKN1, PLAAT4, PLCB2, PLEKHO2, PNOC, POU2F2, PPP1R16B, PRF1, PROB1, PROX1, PRR16, PRR5L, PTPN7, PTPRCAP, PXN, RASGRF2, RASSF2, RCSD1, RFX8, RGS3, ROBO4, RPS6KA2, RTP4, SAMD3, SCIMP, SELPLG, SH2B3, SH2D2A, SH2D3C, SIGIRR, SIGLEC12, SIGLEC9, SIPA1, SIRPB2, SIT1, SLA, SLA2, SLAMF6, SLAMF8, SLC12A5, SLC5A4, SLC7A7, SNX20, SP140, SPTA1, TBC1D10C, TCF4, TFPI, TIE1, TIGIT, TLR1, TLR4, TMC8, TMEM150B, TNFSF4, TOR4A, TPM3, TREM2, TRPM2, UXS1, VAMP5, VNN2, VOPP1, WIPF1, ZAP70, ZBP1, ZNF101
